Paper: PMC8924732
Gene lists read by software from the paper's tables and supplementary files (Rummagene). Names were converted to human gene symbols, whatever the organism studied; row order is not kept.

Column: 12943_2022_Article_1558.nxml--Regulators
Caption: such as cancer-associated fibroblasts, myeloid DCs, T cells, neutrophils, Treg cells, and macrophages (Table **1**)  Role of m6A modifications in remodeling the tumor microenvironmentMETTL3METTL3 HNRNPCMETTL14WTAPFTOALKBH5YTHDF2YTHDF1YTHDF2YTHDF1
Genes (7): ALKBH5, FTO, METTL14, METTL3, WTAP, YTHDF1, YTHDF2
